Paper: PMC10108032
Gene lists read by software from the paper's tables and supplementary files (Rummagene). Names were converted to human gene symbols, whatever the organism studied; row order is not kept.

Column: PATH-259-236-s001.docx-0-Antigen
Caption: 15 and 20 min, respectively. The tissues incubated in primary antibodies (supplementary material, Table **S1**)  Figure S1. FACS Figure S2. Adipocyte and fibroblast marker expression Figure S3. Visualization of different fibroblast subsets of human lymph node Figure S4. Expression pattern of CD34 in human lymph node Figure S5. Expression analysis Figure S6. Expression analysis Figure S7. Macrophage distribution in lipomatosis‐affected lymph nodes Figure S8. Distribution of CD38 plasma cells in medulla of lipomatosis‐affected lymph nodes Figure S9. Graphical abstract Table S1. Primary antibodies Table S2. Secondary antibodies Table S3. Primary antibodies for FACS  Click here for additional data file
Genes (10): CCL21, CD19, CD34, CD36, CD38, CD68, CLDN5, LYVE1, MARCO, PDPN
